Paper: PMC11332383 (part 1 of 2)
Gene lists read by software from the paper's tables and supplementary files (Rummagene). Names were converted to human gene symbols, whatever the organism studied; row order is not kept.

Column: hep-80-536-s013.xlsx-subcluster-specific_markers-Unnamed_0
Genes (1286): PCDH17 RABGGTB CDH2 RAP2B LMO2 KCNMA1 ATF6 HPGDS IGFBP2 CD38 TFF2 ARL5B HSD17B13 C1QL4 FAHD2A CXCL6 AGMAT GNL3 GLG1 ACSM2A LILRB2 CEBPG ANGPT1 LTBR BLOC1S6 TCEAL3 CTSG TCAF1 PLPP5 CACUL1 TIMCC RBM42 VGLL4 ATP6V1C1 TENT5A TP53INP1 CPD ARL15 MRPS18C RABEPK SERPINF2 PEX19 PDE4DIP IFT43 HOXB2 PURA TUG1 SIK1 HLF NUDT21 CHIC2 CRYL1 NEURL1B CTNNAL1 TRIP6 ZEB1 ECHDC1 MLX SDHA CMTM3 ARL1 DENND10 COL5A2 ISOC1 PABPN1 ICOS GLA NUBP2 BLOC1S2 SNRK PSIP1 DDX41 NPDC1 SERPINA7 MCUR1 SPIB RPP25L CD209 PPP2CB IFNAR2 PIK3C2A BABAM1 PGD SPC25 CMIP UBE2F SOCS2 TNIP2 EIF2AK1 MFF CFHR3 SDC3 KCNN3 ADGRA2 VMA12 ARMC10 TRIP11 F5 SMC2 C8orf82 TPX2 RCAN2 OSBPL1A MTSS1 CCDC80 CCL21 LYPLAL1 SH3YL1 NUDT2 HAPSTR1 ANKRD37 BBOX1 GIMAP6 NGFR AADAC PELO CLEC3B RPL39L PDGFRA DGKH NES ASH1L HACL1 CRK DSP GRPEL1 KLC1 DDX3Y TRPV2 FUCA1 ASL OTOA UGT2B7 RTCB CDIPT SLC39A3 TNXB COL5A1 NCR3 ZC3H11A MGAT4A MT1F ENTPD1 TNFRSF14 MXD4 RBBP7 GET1 JADE1 ADAMTSL2 ALDH9A1 PLEC HEY1 SERPINE2 STX12 SOX18 CREB1 TNIP1 EIF4EBP1 RAB21 FASTK TTLL4 GPR157 BOD1 STK25 ACTG2 NTF3 SYNE1 SLC25A10 YTHDF2 CYYR1 NCKAP1L ANGPTL1 XCL2 HPGD EFNB1 PLCB1 SERPINA5 GNB4 ABCA8 ACTL6A NDUFAF4 ACOT2 DAP GPM6A SLC38A11 PSMB10 ARID5A ASPSCR1 TMEM161A PHF14 CD200 IRF7 SLC27A2 PBX1 B3GNT7 RRS1 MRPL58 HLA-DOB SRPX LILRA4 RHOQ C8A SCIMP IRF2BPL PSME3 EVA1A ARHGAP1 TIMD4 INMT DNAJC9 PTPRM SPOP IGFLR1 YAF2 MBNL2 NREP TRIB3 PTPRN2 CHORDC1 MYG1 RBBP6 CREBRF CXCR3 ARL3 BAG2 RHOBTB3 SPR HSF1 SNAP29 IGFBP6 ARID1A SUN1 PTRH2 CX3CL1 DEDD2 HPCAL1 RUNX1T1 NOP58 STEAP1 GSTM4 KARS1 ANKRD10 CDK1 HMGB3 TSEN34 PARVG ERBB3 PMEPA1 GPN3 FLNB USP1 HSD17B4 PPP1R18 BTBD7 MARCO DCAF6 PPARG RDH11 ZPR1 ITGA5 OGFOD3 RAPGEF5 ITPRID2 GLRX2 MCFD2 PTPN1 CYP4F11 DHRS1 IPO11 SPECC1 ITGAE NABP1 HPRT1 COX16 SPTAN1 YY1 ARHGEF12 CD5L LIMS2 TNRC6C ECHDC3 IFI44L TNFAIP1 TP53I11 MMP2 ACOX2 NFIC INHBB RERE TMX2 ARIH1 EVI2A PFN2 CDV3 BTD RUVBL1 VPS51 MOB2 MSRB3 TNFRSF11B NOL11 PEX2 NMRAL1 TMPO ATAD2 DDX49 MSX1 COL15A1 PDXK IARS2 MRPS25 LMCD1 TK1 S100A8 C14orf180 ADCY4 SKAP1 AP2A2 TOB2 TTC39C DBH TMEM120A CYP2C8 RBP5 PCGF2 FRMD3 VCAM1 UHMK1 ELMO1 TRIM56 HEBP2 HDAC11 WWTR1 HPN YES1 NAAA RGL2 LYVE1 DAPP1 PRMT9 NUDT16L1 RPA2 CD1C LRAT SLC33A2 CDH6 NR1H3 WDR13 PAICS SMC4 SELL GOT1 MINDY2 PNP DDA1 GDF15 BPHL TSKU BMPR2 RAP2A GASK1B CLEC9A PTGER4 DLL4 PTPN2 ERF DOCK6 FADS2 CEP57 TIMM50 ECHDC2 PARL C5 KLRG1 NMT1 AKT3 AMN CD8B NTAN1 TRAT1 NEK6 CPNE2 RALB LAMC1 GNA15 SLC44A2 YWHAG TM4SF18 HAL LGALS8 LTA4H SPP2 GINM1 ADSL TEAD2 ALDOC CTNND1 SLC16A3 MPRIP CTTNBP2NL ACKR1 CTDNEP1 DAPK1 PRRC2B TM7SF2 VMA21 CRTC3 CTAG2 IL2RB CNN1 TREM1 PTGDS ADAM15 CDHR5 IGSF8 SQLE SIL1 ADH4 PODXL MAOA KLHL5 TUBG1 RHEX FUCA2 ADGRL2 DNAJC4 KCTD3 PTPRA GIMAP1 CYP4F3 FABP3 PEA15 ASF1B CYLD MLEC DHCR7 BCHE VMO1 AIF1L RNF125 USP36 NET1 C3AR1 TTYH3 CDC42EP4 MAGEA3 CLDN10 MZT1 MS4A1 ZDHHC3 AOAH RTL8A GADD45A PYGL POP4 EVA1C KLF7 LECT2 IL33R MAP2K3 SLC20A1 GNG7 BKGD EREG GALE AIFM1 AKT1S1 PTH1R CXCL10 SIRT7 MTX2 C5orf24 LAT SLBP EBAG9 TMEM33 PRPF31 TMEM184B PDLIM5 TSPAN18 GPR4 MALL TYMS ZBTB20 CILK1 ME1 HSDL2 HIPK2 TFRC FZD4 FTCD CD40 FAM167B F8 PRODH2 TNFRSF18 DNMT1 WLS OXLD1 CENPK CDC42EP3 CLEC4A BCL2L11 USE1 LIMCH1 SH3PXD2A PSAT1 SOX7 SPNS1 ALAS1 NFKBIE RRM2 NSMCE2 CCR7 VNN1 REEP3 TIE1 CHSY1 MAGEC2 RALBP1 PTEN ACVRL1 CPEB4 TMEM101 CTBP2 HPF1 TMEM70 ARHGEF7 ADH6 PDZK1 RNF11 VWA5A SLC11A1 HAO1 HOOK3 RIPOR3 FH LDLR CTSO ACADM ARHGEF17 TMOD3 IFT57 SSRP1 BCL2L1 EVA1B SLC25A37 WARS1 CHP1 ARMC1 RAB40B RASAL2 LACTB ZFAND2B TMEM88 SLC2A4RG UPF3A LPIN2 TSFM CHI3L1 SIGLEC1 HMBOX1 CCR6 LURAP1L MST1 PDCD2 UBE2C MLXIPL RAB34 VIPR1 BMP1 OLR1 LGI4 NDUFAF6 TCF7L2 PRXL2C TARS1 LAIR2 ATIC TOM1L1 TNFAIP8 AOPEP PRC1 CSNK1E PPM1K PTPRG CBX1 TFR2 AVPI1 ANGPTL8 CD300A ADIPOR2 AHCYL1 SKI NIFK TMIGD3 LUZP1 MPZ SMARCD3 SPSB1 KANK1 TXNDC15 RIN2 C17orf58 KIF20B MAPK6 GTSF1 BHMT PNPLA2 TNFRSF10D TMEM109 HOPX ATP6V0E2 ZNF24 SCAMP2 CCND2 RNF10 ELF2 ADD1 SH2B3 KYNU NUSAP1 TMED7 THBS2 DDAH1 APOBEC3C CYP2C9 GSS SYT1 CCL16 YPEL2 HDAC7 POP5 LRRC32 NT5C ABCG2 MCM7 NCF1 FDFT1 AQP11 PHACTR4 YBEY SH2D2A ATL3 SHTN1 LRP11 TUSC2 LRP10 SLC25A18 CCNB2 FCGR1A FBXO22 ITGAX HGF FLYWCH2 SCRN2 CTDSP2 STXBP2 RUBCN VEGFA CXCL14 MRPL23 CD34 TES SLC1A5 BATF3 SGCB RASIP1 TMEM9 SULT1A1 MMD CDC42EP1 SCARB1 RELN SPAG9 RAD51C TRAF4 CCR1 PXDN MAP3K11 MTLN BCL11A TRIOBP FBP1 LRRC8A CES2 CTSF N4BP2L1 DHRS4L2 DNAJA4 PON3 MAP4K4 GARRE1 PLD4 NRXN1 SORBS2 FLT3 TAF12 KLF13 SNAI1 MPDZ FRY ETV5 PLIN3 C8B NAT8 TCEAL1 CLN3 GJA1 SYNPO2 TMEM100 SWI5 RHBDF2 FCN1 GTSE1 C1orf122 ABI3 PLN OLFML2A PLP1 KRT19 CHRM3 HNRNPU RGS3 ARRDC3 ZHX1 ADAMTS9 CTLA4 TIPRL ANXA13 HPR BLVRA LIX1L EPB41L1 SLC37A4 PLP2 BAZ2B CDKN2A HAND2 FAM180A SAA4 GFOD2 CLDN1 AQP9 ZFTRAF1 SOX17 PSMD1 PCTP SPAG4 ERAL1 FMNL1 IRS2 TACSTD2 NME2 H1-10 NT5C3B HIBCH CD320 ACADSB PIK3AP1 ROBO4 SERINC2 FN3KRP FRYL THBS1 DOCK9 CCNY CLIC2 HSBP1L1 IL1R2 OGFRL1 ABHD12 STX4 ALDH3A1 GFOD1 PLA2G2A PLPP2 RAB30 IL3RA CRP TNFRSF13C COQ8A PIR TMEM255B NOP16 GPIHBP1 LSR SNX5 HEG1 PTGIR EMB RARS1 CDKN3 TMEM126A FKBP7 ZBP1 NUAK1 SEL1L3 AURKB ZFYVE21 MRPL10 ROCK2 LMOD1 IFI35 PRG4 KIT CMSS1 LZIC BANK1 SMUG1 VPS4A BRD4 HTRA1 PHGDH AATF CYP4A11 RERG OXR1 SKA2 ANK3 SYBU SERTAD3 SNX4 BIN2 COLEC10 MED8 RERGL CXXC5 SLC7A7 TPD52L1 GPM6B MRPS2 EPSTI1 EEF1E1 GPATCH4 BDH1 TMTC1 STRADB MRTO4 CCDC68 CREBL2 NCOA3 TSPAN14 MAP7D1 TJP1 PLK2 TMCC3 BOP1 TRIAP1 BICC1 MED13L SNX9 ZMAT3 NOB1 ZFAND1 ZNF22 TNFSF12 LY9 NOLC1 PARVB DICER1 AP1M2 MT1A ACADS INAFM1 CREB3L2 RENBP NUDT3 LYN G6PD PHLDB1 ADGRG1 VCF1 FXYD2 PML ASPM TMEM106B HSPA2 MMRN1 PAM METTL9 RAC3 IFITM10 PPFIA1 SRM CENPM AGPAT2 ABHD14B CHCHD6 TCAIM SLC38A4 CENPN F13A1 GFER NRN1 ASPDH RAPGEF2 BEX2 RPGR SELENON EPHX2 METRNL FGFR1 SIAH2 IVD CNRIP1 ITFG1 SCAF11 ABHD2 SRP68 GPS1 FKBP9 MTRF1L MRPL42 RYBP TOPORS CD160 NFE2L1 LYST OTC SSTR2 FNBP1L CLIC3 PRKACB QSOX1 TNS2 SLC38A3 CLDN7 MRPL46 TMUB1 SMC1A CDC42BPA PTDSS1 RSPO3 SYTL2 ADAMTS2 MRPL19 ERGIC2 PDK2 ABHD17A KLHDC2 TSPAN7 GGCX SERPINA10 EFEMP1 CDH13 GNPNAT1 NUDT1 RNF19A AGR2 P4HA1 TXNDC11 MMP7 MYCT1 AIMP2 LRRC28 NR0B2 TGM2 SLC31A2 TRIM44 ECE1 ANGPTL6 RFTN1 CLEC10A DLD ARHGAP5 ABHD5 MMP19 NPM3 PROCR PELI1 EIF4EBP2 HHIP CENPF TBC1D1 THSD7A APOBEC3G MIMS2 TAMALIN SLC38A6 SASH1 ECI1 MMP24OS HDHD3 TACO1 PCF11 SAP30BP IL17RB MLXIP CTHRC1 IRF4 SERPINA4 ACSL4 DNASE2 ITGA6 SVBP FNDC3B TM9SF3 TKFC C8orf33 POU2AF1 CETP DYNC1LI2 MACF1 SAV1 SLC18A2 ABCA1 CDC50A LAMA4 PEG10 TOP2A MKI67 ALDH6A1 COX7B2 SMIM19 GMNN MAD2L1 COMMD5 MVB12A RASSF1 PGM1 ALKBH2 YTHDF3 RSF1 SLC7A5 DSE EMC2 SWAP70 HECW2 ANGPTL2 TMEM38B P2RY13 UBE2T ATP2B4 THAP2 SETD5 HMGCS1 RAB27A CYP2A7 PAGE2 PPM1G DNPEP NFKBID CXADR ARL2BP SLC66A3 SLC25A13 TTC1 FRA10AC1 STAB1 SHMT1 ENAH KLHDC8B TBX2 RNASE4 GOLPH3 SEC23A CPS1 SPART SPATS2 GRB10 THBS4 PLOD2 COMMD9 EGLN1 PTPN14 FRMD4A TREM2 SNRNP25 PSMD12 MAGI1 ALDH4A1 RAB7B TNS1 SLC15A4 ANGPT2 IL18 CAMK2N1 SORBS3 ABI2 ETV3 CEP68 PTPN12 AKNA HADH ANGPTL4 ETNK1 SLAMF7 ERG ARRDC2 APEH LEPR TBXA2R GADD45G CCL23 EHD4 OLFML2B MRPS22 GNMT HSD11B1 MAPK3 MFAP4 ZCCHC9 CHCHD3 HBEGF SLCO3A1 PPIF FCGR2B MXRA8 PDZK1IP1 NTPCR ITGB3BP UBE2S CMTM8 PIK3R3 IDO1 HDC AP1M1 MRPL17 S100B AOX1 CMTM7 SULF2 CD79B MRPL4 MAOB MRPL45 DRGX CD1E SYNPO RNF115 FGR TDP2 ELK3 MTFR1 BPTF EPN1 ERN1 TPSAB1 YME1L1 FXR1 ITLN1 KRT7 PCMTD1 UPB1 EIF4EBP3 MEF2A HIP1 KDR CHST13 TPSB2 LAMB2 PIGR CCBE1 IGF1 MRPS17 DLGAP4 RIOX2 RUBCNL FRMD4B CFAP36 HSD17B12 SLC66A2 HYI ACSL3 ITPRIP TSEN15 FERMT3 INSIG2 NOSTRIN CTSK CA2 TXNDC9 TIPARP SMC3 SNTB2 PON1 NUF2 ZC3H12A PDGFD EXOSC5 FOXS1 PLEKHG1 FSCN1 CPA3 LRG1 LOXL2 RAB8A SLC25A1 PCCB EFCAB14 ACOX1 SAE1 NOPCHAP1 TBXAS1 TGIF1 ATN1 KHK ITGA7 WDFY4 REPIN1 BCAP29 BTNL9 HEXIM1 STK17A LAMB1 IMMP2L PPP1R10 STX10 AIDA PRAF2 ERGIC1 TIMM8A SMYD2 TWF1 TSC22D2 ARHGEF1 RAB17 PPP1R14B UPF2 MYO1C MS4A2 HIBADH GRSF1 GCA CYTH2 TRAP1 IL13RA1 PTPRK FCRL5 VAMP3 ZWINT TAOK3 RETREG2 UTP18 RBMS3 TPST2 FAM32A PTBP1 GOT2 SCN7A NR1I3 TP53I13 TCF7L1 DUSP6 NAP1L4 VAT1 SEL1L CXCL11 RBFOX2 ECE2 HSPA4 RHBDD2 AGMO GSTA4 PCLAF NCKAP1 FGFR2 AKIRIN2 UGT2B15 HAT1 PECR GRAMD1A TMEM183A EPHA4 CMC2 FGGY ENTPD5 KXD1 PSMG4 INTS6 GPR137B PCK2 ADK LTBP1 NOTCH1 TOLLIP TOP1MT ACY1 CENPW CLSPN CTNNBL1 RIN3 FIBP SLC25A4 ZNF511

Column: hep-80-536-s013.xlsx-subcluster-specific_markers-gene
Genes (1545): TPSB2 ITGB1BP1 CYRIA HTRA1 BOD1 EXOSC5 WASL GARRE1 MAGI1 PNPLA2 CHSY1 ECHDC1 CREB3L2 ADGRA2 APOBEC3C SERINC2 PLK2 FBP1 VPS51 ARL5B SGCE PDLIM5 CCBE1 NDUFAF4 TMEM100 CD8A CTNNBL1 DAAM1 MGAT4A STEAP1 FGFR1 PGD C17orf58 BIRC5 LRRC25 CD160 PIK3IP1 NDUFA9 PDGFD MRPL19 NSMCE2 EIF2AK1 LPIN2 KRT19 PHGDH PPM1G ZFTRAF1 TBXA2R TOPORS ADAMTS2 SPC25 CREBRF AIMP2 NFE2L1 ALAS1 BTNL9 PXDN SMYD2 CRTC3 BDH1 FXYD2 RAB7B ACADS SERPINE2 EFHD2 PCMTD1 HNF4A ZFHX3 ZNF580 ACTL6A AAMDC GFOD1 ARL4D GLRX2 HECW2 TJP1 MCM7 LZIC SLC18A2 IGSF8 C7 MTTP NT5C RIPOR3 CEP57 CTBP2 ABCG2 TMEM126A VEGFA RRAGA TNFRSF11B SASH1 FBLN5 GPR4 DMD CCDC80 CD300A DHRS1 DCPS MMP19 OLFML2A PTPN12 TMEM255B RBP5 SCRN2 VCF1 ROCK2 SLC37A4 MRPS18A LIMS2 RAB30 POSTN PTEN HEBP2 TSEN15 ARID1A HDC MRPL17 ISOC1 ADAMTSL2 ABHD17A AOX1 CXCL14 MAPK3 PHLDB1 IL33R RUVBL2 CDC42BPA TP53I11 AGR2 CACUL1 FGGY CDH2 EMG1 SEL1L3 HAPSTR1 CLSTN1 TENT5A HOOK3 RHBDF2 VMO1 DUSP14 SNTB2 PDE4DIP ADAM15 TXNDC9 H1-10 NOP16 DUSP6 SYNPO NAAA GPATCH4 DDX41 SLCO3A1 AVPI1 PIP4K2A GZMM TPSAB1 RASSF1 ST6GAL1 HPRT1 HSPA4 B3GNT2 RIPK2 PAG1 CASP1 BEX2 B3GNT7 NFKB1 ZFAND1 HYI CLMN UPF3A RASIP1 GNPNAT1 CALCRL PLA2G7 CYLD TSPAN18 NUAK1 FNBP1L HCK LMO2 CLDN7 COMMD5 TAF12 PSMD1 ANGPTL2 TEAD2 PYGL CYTH2 TNS1 STK25 INMT RBBP7 AATF DPM2 NABP1 SNAI1 NUF2 S100A9 SDC3 UTRN BCL2L1 GGCX CAMK2N1 ALDH3A2 TIE1 F5 CALCOCO2 SPR COL5A2 MMRN2 ANP32E RCAN2 UBE2T TSPAN7 RRM2 LRAT AOPEP PPFIA1 SPART KLRG1 CTNNAL1 SDHA ARHGEF7 GRAMD1A MMRN1 MRPL46 COMMD9 ATIC NRN1 THSD7A KARS1 FAM180A PTDSS1 COLEC10 TUSC2 ACSL3 IRF4 DLD NTF3 STX12 ECE2 COQ8A PTGDS TSEN34 NR1H3 TGM2 TRIOBP C1orf21 ERAL1 PTPRG PTGER4 SLC25A4 SAV1 FZD4 RUBCNL CNN1 DSP TRIB3 JAML OGFOD3 FCRL5 GMNN PRAF2 FRMD4B ETV5 SIRT7 HSD17B13 MAST4 MTFR1 FH PINK1 APEH YAF2 ANGPTL8 P2RY13 CLDN4 SAP30BP ITGAE AIF1L PTPN14 ANGPTL4 DNASE2 C8A SLC38A6 PTN RAD51C PEX19 ERI3 COPS5 SULT1A1 TACO1 GPS1 FAM167B MRPS18C CHI3L1 RERG CDIPT KHK HIBCH CDHR5 CD79B TRIP6 RHOQ GNL3 SLC39A3 PPIF ENTPD5 SEC23A PELO EMB CMTM8 NUDCD2 ACTG2 ADIPOR2 SLC25A10 HNRNPU HIBADH PIR ITGA7 DAPK3 DNAJC4 TK1 MALL NUDT21 CPA3 ADGRL2 LBH NLRP3 THBS4 MSRB1 SIAH2 SMC3 WLS CETP TMEM183A CD5L MECOM TMTC1 PHACTR2 UTP18 GNA15 HSD17B12 RARS1 IRF7 BCHE AP1M2 PRG4 FIBP CCNB2 CXCR3 CCNY NCKAP1L CSNK1E TCAF1 GDF15 TREM1 PTPRB SPATS2 SERTAD1 ADH6 NUDT16L1 PIK3C2A PLN NSFL1C UGCG ACOT2 FMO3 LYST NT5C3B STXBP2 IFT43 SLC31A2 ACOT13 MTX2 MFAP4 SNX5 NR2F1 EMCN RPL39L PLA2G2A MRPL45 TOLLIP LRRC8A ASL ERG FRYL ARRDC3 WAS SHMT1 RRS1 CTDSP2 OSBPL1A PPP2CB NEK6 LMOD1 OTC P4HA1 ABCA8 ABL2 SRP68 CDH6 TMEM33 CMTM3 SLC44A2 ZNF22 DTYMK SPTAN1 CEP68 ANTKMT RANBP2 STX4 PPM1K ARHGAP1 YPEL2 FCGR1A LAMB1 TKFC MRPS2 TCN2 ROBO4 CYYR1 TRIM44 LTA4H DENND10 FN3KRP TNIP1 THBS1 MT1A DLGAP4 HSF1 ID1 FUCA2 SLC2A4RG BRD4 ITLN1 RERGL FBLIM1 CHORDC1 PTH1R TIPRL CCRL2 RUBCN SVBP PLCB1 UGT2B7 OGFRL1 TMEM109 MAGEC2 MED8 LAMB2 EPSTI1 TPD52L1 ATAD2 TXNDC15 SLC11A1 ECHDC3 TAMALIN TES CYP2C8 ACADM MRPS22 WDR13 TM4SF18 TPST2 HAVCR2 MAPK6 RAP2B SKI RGS13 SMIM19 EFNB1 IGF2 FSCN1 DDA1 SIK1 PEA15 TOB2 STARD10 FGR BABAM1 RAPGEF5 HDAC1 LYRM4 CLEC2D ABHD2 HSPA2 HEXIM1 EMILIN1 PTGIR BHMT ARMC10 PCTP CCL2 CYP4A11 USE1 IFITM10 COL15A1 LDLRAD4 TIMM50 TCEAL1 NGFR CMC2 ECI1 CHP1 HAT1 RHOH AKIRIN2 ITGAX ARL3 IGFBP6 LACTB2 ACOX1 KLHL5 ITPRIP PCLAF KCTD3 MAD2L1 ARHGEF17 LTBP1 PRC1 CFI BLOC1S6 ELF2 TARS1 TMEM101 ZPR1 RGL2 IPO11 CRELD2 CDKN2A ETV3 PLEKHO1 KIT LURAP1L CCND2 VNN1 CRYZ EIF4EBP3 CYP2A7 RNASE4 GSS MRTO4 SKAP1 MMP2 TTLL4 HOPX RAB34 PRPSAP1 CLDN10 SMUG1 CEMIP2 CHCHD3 TMEM38B TOP1MT RALB FDFT1 BTD SEMA3G RAP2A CTTNBP2NL CD40 TRIB1 RPGR CREB1 SWI5 LCK GCLM C14orf180 RAC3 ERGIC2 POP5 EVI2A SQLE ETNK1 ZMAT3 SH3PXD2A IL1R2 DBNL DDX49 CD1C NOP58 DDX3Y TBXAS1 ECE1 SLC38A4 GFOD2 RELN DBH SGCB CDC42EP1 RFTN1 MXD4 MFF ANGPTL1 RHBDD2 LEPR B4GALT1 TIMM8A HPGD ZFYVE21 TCEA2 ITGA6 ME1 NTPCR KIF20B GOLPH3 ENTPD1 NUDT14 TBC1D1 AIDA TNFAIP1 MLXIP MPDZ ADD1 PSMD12 SPOCK2 DHRS4L2 UPB1 TUBB6 CDC42EP4 NIFK WARS1 HMBOX1 ALDH4A1 RBM47 CFP GSTM4 EBAG9 NR0B2 GASK1B TSPAN14 SH3YL1 TFRC CDV3 MNDA GTSF1 SSTR2 GOT2 TMUB1 KANK1 BLOC1S2 TSKU NR1H4 HIPK2 SCIMP CREBL2 TCEAL3 TM9SF3 ACKR1 ITPA MTLN TNRC6C MAP2K3 ELMO1 PABPN1 EMC2 ARL2BP AMN TMX2 RNF11 PMEPA1 FRA10AC1 CCR1 ZHX1 RGS3 GNG2 CRP RPP25L MLEC HHIP PLPP2 VAT1 CD8B BPHL YME1L1 BLVRA TTYH3 CFAP36 NMRAL1 PON3 LRG1 PTPN7 SRM SERPINA5 PDGFRA GIMAP1 MTX1 GPIHBP1 AGPAT2 FADS2 CTDNEP1 LRRC28 PAK1 TFR2 PXDC1 ANKRD37 TGIF1 KLF7 MYG1 MAP3K11 DRG1 TSC22D2 TWF1 SLC1A5 PAICS JAM2 UBE2S H2AC6 SH2D2A CHIC2 STAT4 PEG10 SPAG9 DAPP1 LECT2 AOAH GPN3 ITPRID2 GPR65 ANKRD11 ZBTB20 MXRA8 POP4 GNMT MERTK EHD4 STK17A SPECC1 ADCY4 FASTK NPDC1 MEF2A NOL11 TIMCC SLC25A36 CD1E TENT5C TOM1L1 EVA1C FLNB METTL9 ABCA1 DNPEP GADD45G HMGCS1 PTPN2 FAM241A ERN1 EREG RTL8A NCKAP1 CTSG CPD PRKACB ATP2B4 RHEX SMC2 GCA MZT1 UBE2C AIFM1 ZNF24 BOP1 LYPLAL1 CENPN STX10 DUSP5 TIMMDC1 IL18 CRK ESPN SAE1 HGF FCGR2B SLC16A3 MYO1C SLC25A33 NFKBID PELI1 BCAP29 CMSS1 TMIGD3 AKR7A3 XCL2 GNG7 BMP1 RBBP6 ABI3 MPRIP ADSL OLFML2B OLA1 ARID5A VAMP3 PDK2 NOLC1 NEDD9 RCN3 TXNRD1 EVA1A HOXB2 RNF115 TP53I13 CLN8 METRNL BTBD7 ANK3 SIL1 VGLL4 CA2 TMPO PSMB10 FERMT3 GINM1 HAL MAOB PRXL2C ACSM2A MTUS1 TRPV2 ATP6V0E2 NEURL1B HPCAL1 C5orf24 CFHR3 CDC42EP3 SIGLEC1 MARCO PTPRN2 RBMS3 FABP3 HAND2 HEYL PARVB PSIP1 NOTCH1 MTRF1L PLPP3 BNIP2 GNB4 PPP1R10 CCDC68 ANKRD10 CBX5 MRPS25 CYBRD1 LOXL2 CES2 LRP10 GPR171 ARHGAP5 DICER1 HEG1 TLE1 KXD1 COX16 CLTC TYMS CLSPN RND3 SKA2 VIPR1 ANGPTL6 MAP7D1 NMT1 RBM42 HPGDS AADAC ABHD5 IDO1 CHST13 PTBP1 CENPK CNN2 CXCL10 CD34 TNIP2 PDCD2 NES PRPF31 PCCB PLOD2 TMEM88 DGKH SYBU PAGE2 SCML1 ICOS TMEM184B MAP4K4 YTHDF3 SMCO4 LY9 SAA4 ARMC1 UHMK1 TCAIM FRY HAAO SOX7 HADH PBX1 RGN AQP1 SCN7A SEL1L ZDHHC3 RNF152 PLEKHG1 S1PR1 PCK2 MST1 TMEM161A BPTF PTPN1 FNDC3B CORO1C SLC27A2 SYT1 YWHAG SLAMF7 PLP1 CTLA4 TRIAP1 MCFD2 SLC33A2 CYP4F3 GLA GALE ALKBH2 HEBP1 PSAT1 LDLR CD209 ARHGAP18 BCL11A CENPF ITGA5 RASAL2 TCF7L1 AGMO TXNDC11 LIMCH1 CRYL1 CENPM TNFAIP8 MIMS2 TPX2 CHRM3 PSMG1 WDFY4 GOT1 FOXO3 MYO6 KCNMA1 SPAG4 LGALS8 DLL4 MRPL3 DYNC1LI2 MRPL15 MMD CENPW EPB41L1 RBFOX2 IL17RB ATP6V1C1 NPM3 PREX1 ZC3H11A PCNA IL3RA KLHDC2 MYCT1 CDH5 MID1IP1 MINDY2 WWP1 C1QTNF1 PSMG4 ELK3 ALDOC NQO1 NUSAP1 SERTAD3 CCR6 FBXO22 TOP2A TREM2 YES1 DOCK9 SHTN1 OLR1 RABEPK RAB17 MCUR1 STX7 PDXK MMP24OS TMED7 SLC1A3 SMC1A SELENON PARL PDZK1 MLX DAPK1 DHCR7 COL5A1 C8orf82 CLEC4A IL2RB NCF1 RAB8A IFRD2 MRPL2 COL14A1 CD3G RGS14 ALDH1L1 SSRP1 ADH4 CLDN1 LAT CLEC10A HEY1 ERGIC1 HPR BICC1 AQP9 RALBP1 NCOA3 MTSS1 FOXS1 FMNL1 MRPL10 NRXN1 ZC3H12A ITFG1 TMCC3 SPSB1 EFEMP1 UPF2 JADE1 GRSF1 EGLN1 RASD1 ZEB1 CDH19 DNAJA4 ZFAND2B NAP1L4 CD72 ABHD14B N4BP2L1 TMEM9 SPIB C5 TACSTD2 HSD11B1 CTSF BIN2 BAG2 PILRA PECR GADD45A LRRC32 LRRFIP2 MACF1 WWTR1 ASH1L SLC38A1 SULF2 AP2A2 NDUFAF6 BATF3 LACTB CLEC3B NCR3 MRPL23 GFER LSR SPNS1 INAFM1 PAMR1 INHBB HACL1 USP36 FCN1 ASPM WNK1 ERF IRF2BPL NME2 RABGGTB HDHD3 SMC4 MVB12A LUZP1 SOX17 BCKDK ADAMTS13 ACVRL1 IGF1 HSD17B4 JAG1 SOX18 CXXC5 IFI35 PLIN3 MRPS17 TCF7L2 BANK1 MMP7 GJC1 CCDC88A EEF1E1 PPP1R14B TDP2 GRB2 DEDD2 REEP3 TMEM120A TLR2 DCK AKNA HIP1 MRPS23 PDZK1IP1 SERPINA10 RIOX2 RPA2 ACY1 RAPGEF2 SNRNP25 BMPR2 DCAF6 AFF4 LIX1L LILRB2 NR1I3 GPR137B TIMD4 MRPL32 CTSK ZCCHC9 PON1 CTHRC1 APOBEC3G PTRH2 INSIG2 MLXIPL LIFR CMTM7 ANGPT1 SERPINA4 TUG1 RIN2 MT1F NET1 MS4A1 SUN1 AGMAT KRT7 ARHGEF12 THBS2 LGI4 SLC25A1 CDKN3 PTPRM ARSL FAM120A SORBS2 SLC15A4 TMOD3 PURA LDB2 RUNX1T1 CLEC9A KDR PROX1 CHCHD6 CCL21 LRP1 QSOX1 ACOX2 SELL DSE ECM1 ARHGEF1 RETREG2 POU2AF1 CBX1 ALDH9A1 TLCD4 PML ATN1 NUDT1 CLN3 CCR7 CYP2C9 MYH11 TMX1 DCTPP1 SRPX MOB2 IMMP2L ARL15 TBX2 THAP2 FUCA1 CPNE2 FGFR2 PLP2 NFIC CD38 ADH1C TSFM LYVE1 GPM6A SETD5 SERPINA7 SORBS3 LAMC1 PPP1R12B AGTR1 GJA1 OXLD1 ABHD12 NFKBIE ATL3 TFF2 EXOSC4 CD200 TNS2 KYNU KLRF1 NOB1 UGT2B15 ABI2 NUBP2 BCL2L11 CD320 C1orf122 FLT1 LILRA4 PRELP PARVG RSF1 ALDH3A1 IGFLR1 CPS1 VCAN CNRIP1 TNFRSF10D EPHA4 UBE2F CDH13 MBNL2 HSDL2 AKT1S1 DNMT1 PLEKHB2 AURKB NIPSNAP1 RERE TNFRSF1B RNF125 ETNK2 GPM6B APOA5 SLC7A5 REPIN1 MKI67 NRP2 TNFRSF18 S100B TMEM106B ARIH1 UBE2R2 DNAJC9 MASP1 RENBP CLEC14A HLA-DOB CLIC3 SMARCD3 VMA21 TAOK3 SLC20A1 MRPS28 FKBP9 FRMD3 LAMA4 NUDT3 SLC66A3 STEAP4 PFN2 IFNAR2 HPN TRIP11 VCAM1 OXR1 EIF4EBP2 NOSTRIN RIN3 CLIC2 CDC50A MSRB3 FKBP7 FAM107A TIPARP TRAF4 SCAMP2 TTC39C RAB8B KLF13 SLC25A13 PTPRK PIK3R3 TRAT1 PSME3 LMCD1 VWA5A ADK C8orf33 TMEM70 PLTP CYP4F11 SNAP29 ALDH6A1 COX7B2 ARL1 ADGRG1 PGM1 GRPEL1 GIMAP6 OCEL1 YIF1B PGRMC2 PCF11 F8 MGLL MAN1A1 PHF14 EPN1 YTHDF2 MSX1 SLC7A7 GSTA4 CTSO GET1 GNAI1 MRPL58 HLF CMIP COASY PLD4 NTAN1 CTNND1 RDH11 PODXL GLG1 EIF4EBP1 SYTL2 HMGB3 HPF1 HBEGF TNXB GTSE1 C8B S100A8 ASAP1 STRADB SHC1 RTCB SLC25A37 VMA12 MPZ AFMID STAB1 PEX2 IL13RA1 CLDN3 SNX4 PLXND1 PTPRA CXCL6 PTRHD1 RAB21 ERBB3 TNFSF12 BAZ2B RAB40B TUSC3 ZNF511 SPP2 BBOX1 CXCL1 TIGIT PPARG ADAMTS9 PRODH2 KCNN3 RAMP3 YBEY ZBP1 ATP6V1B2 IGFBP2 MAGEA3 IFT57 RNF10 RSPO3 DST KLC1 ITGB3BP IVD PAM SLC38A3 PROCR RHOBTB3 TRAP1 ENAH GRB10 CXADR LTBR TNFRSF14 TP53INP1 MRPL4 VPS4A TTC1 FAM32A EVA1B SWAP70 DOCK6 PCGF2 CPEB4 DCAF13 CDK1 ECHDC2 PLEC CTAG2 FPR1 LTBP4 YY1 USP1 SNRK RUVBL1 NOPCHAP1 EFNB2 TM7SF2 RASSF4 ARRDC2 PIPOX PCDH17 FRMD4A MXD1 SERPINF2 ATF6 IFI44L RYBP DAP ADGRL4 PHACTR4 SH2D1A G6PD NREP PPP1R18 CCL16 EFCAB14 GPR157 SIGMAR1 AKT3 TNFRSF13C RAB27A VWF ACSL4 CD96 CEBPG ASF1B ACADSB GNAQ PRRC2B NUDT2 HDAC7 KLHL23 MRPL11 MS4A2 AHCYL1 OTOA FAHD2A HSBP1L1 C3AR1 ACP5 ANXA13 KLHDC8B F13A1 IARS2 MPP1 FLT3 DDAH1 SCARB1 BKGD PLPP5 LAIR2 FLYWCH2 LYN SLBP INTS6 GNB1 SNX9 ASPDH SH2B3 FTCD TRIM56 PIGR RNF19A HAO1 PIK3AP1 PIM3 FXR1 MAOA SOCS2 SLC66A2 NAT8 ANGPT2 PRMT9 IRS2 SYNE1 ADAM17 AP1M1 ZWINT MED13L SYNPO2 TUBG1 EPHX2 FCN3 SLC25A18 CX3CL1 PNP ASPSCR1 SPOP
